Gene lists read by software from the paper's tables and supplementary files (Rummagene). Names were converted to human gene symbols, whatever the organism studied; row order is not kept.

Genes (10): APC, APP, FMR1, KDM5C, MAP1B, NF1, PPP2CA, SERBP1, UBE3A, ZZZ3
Column: NIHMS419357-supplement-5.xlsx-Sheet1-Supplementary_Table_4_FMRP_EMSA_Summary
Caption: sites were selected based on whether they contained ACUK, WGGA or Mixed (ACUK/WGGA) RREs (**Supplementary Table 4**)

Genes (93): ADSL, AGAP1, AHI1, ALDH5A1, ANKRD11, APC, APP, AUTS2, CADM1, CADPS2, CHD7, COP1, CTTNBP2, CUL4B, DAPK1, DCUN1D1, DDX11, DHCR7, DIAPH3, DLX1, DLX2, EEF1A1, EIF4E, EN2, ESR1, FBXO33, FLT1, FMR1, G3BP1, G3BP2, GABRB3, GLO1, GNAS, GOLGB1, HNRNPH2, HOMER1, HUWE1, ITGA4, JMJD1C, KAT5, KDM5C, LAMB1, LRRC1, MAP1B, MARK1, MBD1, MBD3, MBD4, MBP, MCPH1, MECP2, MED12, MET, MTF1, NBEA, NF1, NHS, NIPBL, NRCAM, NRP2, NSD1, OPHN1, PAX6, PCDH9, PHF8, PITX1, PPP2CB, PRKCB, PSMD10, PTEN, RAB39B, RAI1, RB1CC1, REEP3, ROBO1, RPL10, RPS6KA2, RPS6KB1, SDC2, SH3KBP1, SLC6A8, SLC9A6, SUCLG2, TSC1, TSC2, TSN, TXNRD1, UBE2H, UBE3A, UBR1, UPF3B, VASH1, XPC
Column: NIHMS419357-supplement-8.xlsx-Sheet1-Supplementary_Table_7_Autism_Spectrum_Disorder-associated_FMRP_targets_in_RIP-chip
Caption: 93 genes independently implicated in ASD among the highly-enriched FMRP targets (Fig. 4d and **Supplementary Table 7**)

Genes (31): ADSL, AGAP1, AHI1, ALDH5A1, ANKRD11, APC, APP, AUTS2, CADM1, CADPS2, CHD7, CTTNBP2, CUL4B, DAPK1, DCUN1D1, DDX11, DHCR7, DIAPH3, DLX1, DLX2, EEF1A1, EIF4E, EN2, ESR1, FBXO33, FLT1, FMR1, G3BP1, G3BP2, GABRB3, GLO1
Column: NIHMS419357-supplement-8.xlsx-Sheet2-Gene_Symbol
Caption: 93 genes independently implicated in ASD among the highly-enriched FMRP targets (Fig. 4d and **Supplementary Table 7**)

Genes (31): GNAS, GOLGB1, HNRNPH2, HOMER1, HUWE1, ITGA4, JMJD1C, KAT5, KDM5C, LAMB1, LRRC1, MAP1B, MARK1, MBD1, MBD3, MBD4, MBP, MCPH1, MECP2, MED12, MET, MTF1, NBEA, NF1, NHS, NIPBL, NRCAM, NRP2, NSD1, OPHN1, PAX6
Column: NIHMS419357-supplement-8.xlsx-Sheet2-Gene_Symbol_1
Caption: 93 genes independently implicated in ASD among the highly-enriched FMRP targets (Fig. 4d and **Supplementary Table 7**)

Genes (31): COP1, PCDH9, PHF8, PITX1, PPP2CB, PRKCB, PSMD10, PTEN, RAB39B, RAI1, RB1CC1, REEP3, ROBO1, RPL10, RPS6KA2, RPS6KB1, SDC2, SH3KBP1, SLC6A8, SLC9A6, SUCLG2, TSC1, TSC2, TSN, TXNRD1, UBE2H, UBE3A, UBR1, UPF3B, VASH1, XPC
Column: NIHMS419357-supplement-8.xlsx-Sheet2-Gene_Symbol_2
Caption: 93 genes independently implicated in ASD among the highly-enriched FMRP targets (Fig. 4d and **Supplementary Table 7**)

Genes (7): EPRS1, FMR1, NF1, PPP2CA, SMC1A, STAG2, UBE3A
Column: NIHMS419357-supplement-6.xlsx-Sheet1-Supplementary_Table_5_Summary_of_EMSA_comparison_for_target_RNAs_bound_to_recombinant_wt_and_I304N_FMRP
Caption: in its affinity towards ACUK-containing RNAs compared to wt FMRP iso1 (Fig. 3b and **Supplementary Table 5**)

Paper: PMC3528815
